Paper: PMC9322298
Source: Rummagene, which extracts columns of genes from supplementary tables. Genes are given as human symbols even where the study used another organism, and not in the table's order.

Column: CGE-102-30-s001.docx-3-Respondents_at_T1_T2_N_350
Caption: (Germany) and Leiden University Medical Centre (The Netherlands) participated in the study (see Table **S1**)  Appendix S1 Supporting Information  Click here for additional data file
Genes (11): ATM, BRCA1, BRCA2, BRIP1, CHEK2, MSH6, PALB2, PMS2, RAD51C, RAD51D, SMARCA4
